Source: Rummagene, which extracts columns of genes from supplementary tables. Genes are given as human symbols even where the study used another organism, and not in the table's order.

Genes (13): PSMD1, RPS13, RPS15, RPS16, RPS17, RPS18, RPS19, RPS20, RPS21, RPS23, RPS24, RPS25, RPS5
Column: 41598_2025_Article_23806.nxml-Table_2-Sample_number

Paper: PMC12623815
